Paper: PMC3628524
Source: Rummagene, which extracts columns of genes from supplementary tables. Genes are given as human symbols even where the study used another organism, and not in the table's order.

Column: supp_jcb.201208098_JCB_201208098_sm.pdf-0-Gene_name
Caption: Supplemental Material
Genes (30): DCTN5, DCTN3, DYNLRB1, DYNC2H1, DYNC1I2, ZW10, DCTN1, DCTN6, CAPZB, ACTR1B, NDE1, SPDL1, ACTR3B, PAFAH1B1, DYNC1H1, DYNLT3, DYNLL1, DYNC1I1, DCTN2, BICD2, NDEL1, DYNLT1, DYNLRB2, CAPZA1, DYNC1LI1, DYNC2LI1, DYNC1LI2, DYNLL2, ACTR1A, DCTN4

Column: supp_jcb.201208098_JCB_201208098_sm.pdf-1-Gene
Caption: Supplemental Material
Genes (23): DCTN5, ACTR1B, DYNLRB2, DYNC1H1, DYNC2H1, DYNC1I1, DCTN4, DCTN1, DYNLRB1, DYNLT3, DYNC1LI1, DCTN3, CAPZB, ACTR1A, CAPZA1, DYNLT1, DYNC2LI1, DYNLL1, DYNC1I2, DYNC1LI2, DCTN6, DYNLL2, DCTN2
